Paper: PMC7212379
Source: Rummagene, which extracts columns of genes from supplementary tables. Genes are given as human symbols even where the study used another organism, and not in the table's order.

Column: Table_5.xlsx-Sheet1-Unnamed_1
Caption: SMS, TIMM17B, TSPAN7, UBA1, and VAP1 proteins from the iTRAQ results (Figures 1C–E and **Supplementary Table S5**)  Click here for additional data file
Genes (21): ABCB7, AOC3, CCDC22, HSD17B10, HUWE1, IGBP1, KIF4A, MAGED1, MAOA, MCTS1, MSN, PBDC1, PDHA1, PGK1, PLXNA3, RBM3, SH3BGRL, SMS, TIMM17B, TSPAN7, UBA1
